Paper: PMC13814076
Gene lists read by software from the paper's tables and supplementary files (Rummagene). Names were converted to human gene symbols, whatever the organism studied; row order is not kept.

Column: mmc1.pdf-0-Locus
Genes (8): HLA-A, HLA-B, HLA-C, HLA-DPA1, HLA-DPB1, HLA-DQA1, HLA-DQB1, HLA-DRB1
